Source: Rummagene, which extracts columns of genes from supplementary tables. Genes are given as human symbols even where the study used another organism, and not in the table's order.

Genes (25): CCR7, CD1C, CD2, CD3E, CD68, CD79A, CD8B, HLA-DPA1, HLA-DQB1, IL10, IL13, IRF5, ITGAX, KIR2DL3, KIR2DS4, KIR3DL1, KIR3DL2, MS4A4A, NRP1, STAT1, STAT4, STAT5A, STAT6, STIM1, VSIG4
Column: jhc-12-301.nxml-Table_2-Description

Paper: PMC11844312
